Paper: PMC3580436
Source: Rummagene, which extracts columns of genes from supplementary tables. Genes are given as human symbols even where the study used another organism, and not in the table's order.

Column: gm397.nxml--Candidate_gene
Caption: genetic association studies have been performed. Genes such as COMT, DTNBP1, NRG1, RGS4, GRM3, G7**2**  Examples of genetic factors implicated in schizophreniaCOMTDTNBP1NRG1RGS4GRM3G72PPP3CCCHRNA7PRODHMHC regionZNF804ATCF4NRGNMIR137Representative genes in the regionCHD1L, GPR89B, BCL9, PRKAB2 and othersCYFIP1, TUBGCP5, NIPA1, NIPA2CHRNA7, KLF13, OTUD7A, TRPM1 and othersKCTD13, MAPK3, TAOK2, CDIPT and othersCOMT, PRODH, SLC25A1, CLDN5, TBX1 and others
Genes (11): CHRNA7 COMT DTNBP1 GRM3 NRG1 NRGN PPP3CC PRODH RGS4 TCF4 ZNF804A
